Paper: PMC5593570
Source: Rummagene, which extracts columns of genes from supplementary tables. Genes are given as human symbols even where the study used another organism, and not in the table's order.

Column: oncotarget-08-56398-s002.docx-0-Genes; oncotarget-08-56398-s003.xlsx-Gene-Unnamed_4
Caption: mix of 43 sequences of 37 genes to be analyzed and 22 reference genes (**Supplementary Table 1**)
Genes (51): ALDOB, AMOT, ANXA7, APC, AR, BACE2, CACNA1A, CACNA1S, CARM1, CDH1, COL11A1, COL3A1, DNAH5, DSCAM, ELOC, ERG, ETS2, EZH2, FOXO1, FYN, GET1, GLRB, IL1B, JPH3, KCNMA1, KLF5, MCM7, MEF2C, MXI1, MYC, NCOA2, NKX3-1, OPA1, PIK3CA, PPP2R2A, PTEN, RAB7A, RAD21, RB1, RIPK2, RPGRIP1, SMPD1, SPG11, TMPRSS2, TNFRSF10B, TOP2A, UTY, VCL, WASHC5, WWOX, ZFHX3

Column: oncotarget-08-56398-s003.xlsx-Referenzen-gene
Caption: 15 patients (20.8%), 12 patients (16.7%), 9 patients (12.5%) and 7 patients (9.7%), respectively (**Supplementary Table 2**)
Genes (18): ALDOB, AMOT, CACNA1A, CACNA1S, CARM1, COL11A1, COL3A1, DNAH5, GLRB, IL1B, JPH3, OPA1, RAB7A, RPGRIP1, SMPD1, SPG11, TOP2A, UTY
